Gene lists read by software from the paper's tables and supplementary files (Rummagene). Names were converted to human gene symbols, whatever the organism studied; row order is not kept.

Genes (45): ABCA1, ABCA7, AHR, AHRR, AIF1, APOE, ARNT, B2M, C1QA, CD14, CD33, CD52, CD68, CD9, CSF1, CST3, CTSB, CTSD, CX3CR1, CYP1A1, CYP1B1, FABP5, HEXB, HK3, IL10, IL1B, IL4, IL6, LAMP1, LAMP2, LIPA, NLRP3, P2RY12, PFKFB1, PFKFB3, PLCG2, PLIN2, RAB5A, SPI1, TFB2M, TLR4, TMEM119, TREM2, TSPO, TYROBP
Column: 18_2022_4473_MOESM1_ESM.docx-2-GENE
Caption: Supplementary file1 (DOCX 9144 KB)

Paper: PMC9329165
